Paper: PMC6821711
Source: Rummagene, which extracts columns of genes from supplementary tables. Genes are given as human symbols even where the study used another organism, and not in the table's order.

Column: Table_1.docx-0-Symbol; Table_1.docx-0-Ensembl
Caption: and RORC and 7 negative regulators (PER1, PER2, PER3, CRY1, CRY2, NR1D1, and NR1D2) (**Table S1**)  List of core circadian clock genes  Click here for additional data file
Genes (14): BMAL1 BMAL2 CLOCK CRY1 CRY2 NPAS2 NR1D1 NR1D2 PER1 PER2 PER3 RORA RORB RORC
